Source: Rummagene, which extracts columns of genes from supplementary tables. Genes are given as human symbols even where the study used another organism, and not in the table's order.

Genes (5): EGFR, ERBB2, ERBB3, ROR1, TACSTD2
Column: cancers-17-03943.nxml-Table_3-Target

Paper: PMC12730975
